Paper: PMC10040137
Source: Rummagene, which extracts columns of genes from supplementary tables. Genes are given as human symbols even where the study used another organism, and not in the table's order.

Column: 13148_2023_Article_1442.nxml--Unnamed_17
Caption: interactions between maternal methylation levels and newborn sex with an FDR < 0.05 (Fig. **2**)  DNAm sites with significant interaction between maternal methylation and newborn sex on neonatal methylation in the BBC and IOWBCEFHC2NYXLOC158572 USP27XTSPYL2SHROOM2MTMR1BCORADCYAP1R1BMP4LOC105372441SH3KBP1ATP6AP1
Genes (10): ADCYAP1R1 ATP6AP1 BCOR BMP4 EFHC2 MTMR1 NYX SH3KBP1 SHROOM2 TSPYL2

Column: 13148_2023_1442_MOESM2_ESM.xlsx-Table_S4-Unnamed_8
Caption: We observed 89,**2**  Additional file 2. Supplementary Tables
Genes (395): ACTB ACTN4 ADAM11 ADGRL4 ADRA1B ADSS2 AFG3L2 AHDC1 AKAP8 ALKAL1 ALKBH3 AMN ANGPTL6 ANKDD1A ANKRD11 ANXA4 APEH AQP11 ARC ARHGAP15 ARHGAP21 ARHGDIG ARHGEF16 ARVCF ASAP1 ASCL2 ASIC2 ATP8B3 B3GNT6 B4GALT7 BAG2 BFSP2 BNIP3 BSX C14orf132 C17orf75 C18orf54 C1QTNF8 C1orf35 C1orf53 C3 CACNA2D3 CACNA2D4 CACNG2 CACNG8 CBLN2 CCDC190 CCDC9 CCNP CD1B CDC42EP2 CDH8 CDKN2C CDO1 CDX1 CEBPG CELSR3 CEP112 CERS4 CFAP20 CFAP90 CFAP92 CFD CHGA CIMAP1B CLEC11A CLPSL1 CLYBL CMYA5 CNOT12 CNOT6 CNPY1 CNTNAP5 COL16A1 COX6C CROCC CSMD1 CTAGE1 CUEDC1 CYGB CYP1B1 DCDC2 DDX43 DDX6 DEAF1 DGKZ DIP2C DLGAP2 DNAAF3 DNALI1 DNER DPP10 DSCAML1 DUS1L EBF4 EFNA3 ELANE EPHA4 ETF1 EXOSC2 EXT1 FAAP20 FAM135B FAM167A FAM169A FANK1 FAT4 FBXO17 FGF12 FGF18 FIGN FKBP14 FOXH1 FRMD8 FSTL3 GABBR2 GAREM2 GATA4 GBGT1 GBP4 GDF2 GIGYF1 GIPC2 GIPR GJA3 GLI4 GLIS1 GLT1D1 GLYAT GMEB2 GNA14 GPANK1 GPR157 GPR25 GPR78 GRAP2 GRB10 GRK2 GRM8 GULP1 H1-0 H2AC21 H3C6 H4C6 HBA2 HCAR1 HCN2 HCN4 HDAC2 HLA-E HORMAD2 HOXA13 HOXA4 HOXC11 HPDL HRC HSD17B4 HSD17B8 IGSF8 INPP5A INTS3 IRS2 ITGA2B ITPKA KAT6B KATNBL1 KCNA5 KCNG2 KCNJ10 KCNK10 KCNK4 KDM3B KIF26B KLHDC7A KLHDC7B KLHL35 KLK4 KPTN KRT83 LALBA LASP1 LDLRAP1 LHX8 LINGO3 LIX1L LOXHD1 LYPD3 M1AP MAGEL2 MAML3 MAN2B1 MAP3K11 MAPK15 MCF2L MEIS1 MEX3A MFN1 MGMT MKX MLNR MMEL1 MMP21 MMP26 MOGAT3 MTCL2 MTCL3 MUC12 MYBPC2 MYF6 MYORG MYT1L NAB1 NACAD NAT16 NAXD NCCRP1 NEFL NKX6-1 NKX6-2 NLRP14 NLRP2 NOS3 NOX4 NRG1 NRROS NSUN7 NTMT1 NTN3 OR10J1 OR10J5 OR1J4 OR52I2 OR56A4 OR56A5 OR56B4 OR6C74 P2RY1 PA2G4 PANK4 PBX1 PCDHB3 PCF11 PCNX4 PCSK2 PER3 PEX6 PIWIL1 PKNOX2 PLCH2 PLXND1 PMAIP1 POLR1E PPFIA3 PRDM8 PRKACA PRMT8 PRPS1L1 PRR23B PRRG4 PRRT4 PRSS22 PRSS50 PSD2 PSMD11 PTGDR PZP QPRT RAB33B RAB5B RAET1G RANBP1 RBM24 RBM44 RCN3 RFTN2 RFXAP RGMB RLF RNASEH2C RNPEPL1 RPL7 RUNX1 RUVBL1 RWDD2B RYR2 S100A12 SALL3 SCN4A SECTM1 SEPHS1 SFMBT2 SFN SFXN5 SH3BP4 SH3RF3 SHANK2 SHANK3 SHISA2 SHISA3 SHISA7 SHROOM1 SKI SLC11A1 SLC17A7 SLC1A5 SLC20A2 SLC22A3 SLC25A52 SLC2A1 SLC33A1 SLC35E4 SLC6A2 SLC6A4 SLFN13 SMIM24 SMPD3 SNTB2 SNX29 SOBP SOD3 SORCS2 SOSTDC1 SOX1 SP6 SPEN SPSB1 SRRM4 SRSF3 STAT5B STK25 STOX2 STX18 STX1B SV2C SYT5 TBCC TCHH TDRD9 TIGD3 TLX2 TMED1 TMEM115 TMEM132D TMEM132E TMEM151B TMEM243 TMEM50B TMEM82 TMTC2 TNFRSF13C TNS3 TOX TRADD TRIM26 TRIM72 TRIO TRIT1 TSC22D4 TSPAN31 TTBK1 TTYH3 TYRO3 UBIAD1 UCN UCP2 UGDH UGT3A1 USP31 UVSSA VPS37B VWCE WDR27 WDR59 WWC2 XYLB XYLT1 YOD1 YWHAQ ZAR1 ZC3H18 ZDHHC12 ZDHHC17 ZIK1 ZNF264 ZNF300 ZNF34 ZNF396 ZNF432 ZNF580 ZNF668 ZNF727 ZNF770 ZNF831 ZNF839 ZNF880
